Paper: PMC9709229
Source: Rummagene, which extracts columns of genes from supplementary tables. Genes are given as human symbols even where the study used another organism, and not in the table's order.

Column: mmc1.pdf-1-Name
Caption: lower than that in liver tissue in control individual (Figure 1, lower panel and **Figure S1**)  Document S1. Figures S1–S15 and Tables S1–S3 and S6
Genes (7): ITGA5, TET2, CLDN1, SRC, TJP1, TET1, TET3
